Paper: PMC3399818
Gene lists read by software from the paper's tables and supplementary files (Rummagene). Names were converted to human gene symbols, whatever the organism studied; row order is not kept.

Column: pone.0041213.pdf-4-Mapping
Genes (7): IL1B, IL2, IL3, IL4, IL5, IL7, IL9
